Paper: PMC9191836
Source: Rummagene, which extracts columns of genes from supplementary tables. Genes are given as human symbols even where the study used another organism, and not in the table's order.

Column: dmso-15-1761.nxml--ID
Caption: in which they were located, and the differential fold of gene expression, etc. (see **Table 2**)  The Results of Screening of the Differentially Expressed GenesGHRLIGF1RMAPK3PIK3CDSOCS3
Genes (5): GHRL SOCS3 PIK3CD IGF1R MAPK3
